Source: Rummagene, which extracts columns of genes from supplementary tables. Genes are given as human symbols even where the study used another organism, and not in the table's order.

Genes (2129): AACS, AAGAB, AARS1, AASS, ABCA2, ABCA7, ABCC8, ABHD18, ABHD8, ABI2, ABL2, ABTB1, ABTB3, ACAP3, ACBD6, ACTG1, ACTL6B, ACTN1, ACVR1B, ACVR2B, ACYP2, ADA2, ADAM22, ADAMTSL2, ADCY1, ADCY2, ADD1, ADGRG1, ADGRG4, ADGRL1, ADGRV1, ADH1A, ADH6, ADNP2, ADO, ADPRS, AGO1, AGO2, AGO3, AGPAT4, AIF1L, AKAP11, AKIP1, AKIRIN1, AKT2, ALDH9A1, ALG2, ALKBH4, ALKBH5, ALMS1, ALOX5, AMACR, AMIGO2, AMZ2, ANAPC5, ANGEL1, ANK2, ANKIB1, ANKRD13A, ANKRD13B, ANKRD13C, ANKRD26, ANKRD6, ANKRD65, ANO3, ANO5, AP3B2, AP3S2, APH1B, APLP1, APOL4, APP, APTX, AQP2, AQR, ARAP1, ARF3, ARF5, ARFGAP2, ARFGEF3, ARHGAP35, ARHGAP6, ARHGEF10L, ARHGEF9, ARID1A, ARID1B, ARID2, ARID3A, ARIH1, ARL10, ARL2, ARL2BP, ARL3, ARL8B, ARMC5, ARMC8, ARMCX1, ARMCX3, ARMCX4, ARMH1, ARNT2, ARPC5, ARPP19, ARRDC3, ARRDC4, ARSJ, ASAP1, ASB8, ASCL1, ASCL2, ASIC5, ASMTL, ASNS, ASNSD1, ASPHD1, ASTN2, ASXL3, ATAD1, ATAD3C, ATF2, ATM, ATMIN, ATP10D, ATP11A, ATP13A3, ATP1A3, ATP6AP1, ATP6V0B, ATP6V0E1, ATP6V0E2, ATP6V1B2, ATP6V1C2, ATP9A, ATRX, ATXN10, ATXN1L, ATXN2L, ATXN3, AVIL, AZGP1, AZI2, B3GALT6, B4GALNT4, B9D1, B9D2, BACC1, BAG2, BAG6, BAZ1B, BAZ2A, BAZ2B, BBIP1, BBLN, BBS1, BBS12, BBS4, BBS7, BCAM, BCAP29, BCAS2, BCAS4, BCL11A, BCL6, BCL7A, BCL9, BCR, BEND5, BEX1, BEX2, BEX3, BEX5, BICD1, BICRAL, BIRC6, BIVM, BLOC1S2, BLOC1S6, BMP7, BMPR2, BMX, BNIP3L, BPTF, BRAF, BRD3, BRD3OS, BRD8, BRINP1, BRK1, BRPF3, BRSK2, BRWD1, BSCL2, BSDC1, BSN, BTRC, BUD23, C10orf88, C10orf95, C11orf58, C1QL1, C1QTNF3, C1orf122, C1orf198, C21orf58, C22orf42, C2CD4A, C2CD4B, C2orf15, C2orf81, C3orf18, C3orf38, C5AR1, C5orf24, C5orf63, C6orf47, C6orf52, CA11, CABCOCO1, CACNA1A, CACNA1C, CACNA1D, CACNA1H, CACNB3, CACUL1, CADM1, CADM4, CADPS, CALCOCO1, CAMKK1, CAMKK2, CAMSAP1, CAND1, CAP2, CAPN7, CAPRIN1, CAPSL, CARHSP1, CARMIL2, CARTPT, CASC3, CASD1, CASP2, CASR, CAVIN3, CBFA2T2, CBFB, CBR4, CBX2, CBX5, CBX7, CCDC110, CCDC112, CCDC136, CCDC141, CCDC144A, CCDC150, CCDC184, CCDC188, CCDC28B, CCDC40, CCDC57, CCDC66, CCDC74B, CCDC88A, CCDC92, CCK, CCKBR, CCNI, CCNT1, CCS, CCZ1, CD276, CD46, CD63, CD81, CDAN1, CDC23, CDC42EP3, CDC50A, CDCP1, CDH2, CDH22, CDH6, CDHR3, CDIPT, CDK2AP1, CDK5R1, CDK5R2, CDK9, CDKAL1, CDKL5, CDKN1C, CDO1, CDON, CDYL2, CEACAM19, CELF1, CELF3, CELF4, CELSR3, CEMIP, CENPC, CEP15, CEP350, CEP63, CEP68, CEP97, CERS4, CERS6, CETN2, CFAP126, CFAP184, CFAP20, CFAP210, CFAP251, CFAP276, CFAP300, CFAP36, CFAP410, CFAP418, CFAP43, CFAP65, CFAP90, CFAP91, CFAP92, CFAP97, CGRRF1, CHD4, CHD6, CHD7, CHD8, CHERP, CHGA, CHIC1, CHIC2, CHID1, CHLSN, CHM, CHN1, CHRD, CHRNB2, CHST9, CHTOP, CIBAR1, CIBAR2, CIPC, CIRBP, CIRSR, CIZ1, CLBA1, CLCN4, CLCN5, CLDN10, CLDN9, CLGN, CLOCK, CLPS, CLPSL2, CLSTN2, CLUL1, CNFN, CNKSR3, CNOT10, CNOT4, CNPY2, CNPY3, CNTN3, COCH, COG8, COIL, COL1A2, COL21A1, COL9A3, COPS7A, CORO2B, CORO7, COX19, COXFA4L2, CPB1, CPEB3, CPLX2, CPNE3, CPSF6, CREB1, CREBBP, CREBL2, CREBRF, CRELD1, CRH, CRIP2, CRMP1, CRNKL1, CRTAC1, CRYBA2, CSDE1, CSGALNACT1, CSNK1E, CSNK1G1, CSNK2A2, CSRP1, CSTF3, CTDSP2, CTNND2, CTR9, CTSF, CTXND1, CUEDC2, CUL3, CUL4B, CUL7, CUTA, CUTC, CUZD1, CX3CL1, CYB5R5, CYP2W1, CYP4B1, CYRIA, DAAM1, DACH1, DACH2, DAGLA, DAPL1, DBNDD1, DCAF16, DCAF8, DCP1A, DCP1B, DCTN3, DCTN4, DCUN1D3, DCX, DDAH2, DDB1, DDC, DDX17, DDX3Y, DDX42, DDX6, DENND4A, DENND4B, DENND5A, DENR, DET1, DGKG, DGUOK, DHX29, DHX30, DHX36, DHX40, DHX9, DICER1, DIP2C, DIS3, DIS3L, DISP3, DLG2, DLGAP3, DMAP1, DMTN, DMWD, DMXL2, DNAAF4, DNAH14, DNAI7, DNAJA4, DNAJB14, DNAJB2, DNAJB6, DNAJC12, DNAJC18, DNAJC24, DNAJC7, DNALI1, DNASE2, DNER, DNM1, DNM1L, DNMT3A, DNTTIP2, DOC2A, DOCK4, DPF2, DPH7, DPM3, DPP6, DPP7, DPP8, DPYSL2, DPYSL3, DRAP1, DRC10, DRC4, DSTYK, DTD1, DTNBP1, DUOX1, DUSP10, DUSP22, DUSP26, DUSP8, DVL2, DVL3, DYNC1LI2, DYNLL2, DYNLRB2, DYNLT3, DYRK1B, DZIP1, E2F6, EAPP, ECD, ECPAS, ECRG4, EEF1AKMT1, EEFSEC, EFCAB5, EFCC1, EFR3B, EGLN2, EGR1, EGR3, EGR4, EHBP1, EID1, EIF1B, EIF2B5, EIF4ENIF1, ELAPOR1, ELAPOR2, ELAVL4, ELF2, ELK3, ELL2, ELMO2, ELOVL4, ELP1, ELP2, ELP3, ELP6, EMC1, EMC10, EMC4, EML5, EML6, EMSY, ENKD1, ENO2, EOGT, EP300, EPC2, EPHA10, EPM2AIP1, EPOR, ERCC2, ERCC3, ERCC6, ERI3, ERICH3, ERMAP, ERN1, ERP27, ETAA1, ETV1, ETV4, EVA1A, EWSR1, EXD2, EXOC5, EXOC6, EXOC7, EXOSC6, EXTL3, EYA3, EZH1, F10, F8A1, FAAH2, FAAP20, FADS1, FADS2, FAIM, FAM117B, FAM131C, FAM133B, FAM13B, FAM149A, FAM161A, FAM168A, FAM168B, FAM171B, FAM181B, FAM199X, FAM217B, FAM219B, FAM222B, FAM227B, FAM228B, FAM234B, FAM89A, FAM91A1, FAN1, FAP, FAXDC2, FBH1, FBLL1, FBLN7, FBN1, FBRSL1, FBXL20, FBXL3, FBXO10, FBXO21, FBXO25, FBXO30, FBXO32, FBXO33, FBXO45, FBXO8, FBXO9, FBXW11, FEM1A, FEM1B, FERRY3, FEV, FGF17, FGL1, FKBP2, FKBP7, FKBP9, FKRP, FLOT1, FLYWCH1, FLYWCH2, FMC1, FMN2, FMNL2, FNBP1L, FNDC3A, FOXA1, FOXJ1, FOXJ3, FOXK1, FOXP2, FOXP4, FRA10AC1, FSTL4, FUBP1, FXR1, FXYD6, FYTTD1, FZD3, G2E3, G6PC3, GAA, GAB2, GABARAP, GABARAPL2, GABBR1, GABBR2, GABPB1, GABRA1, GABRA2, GABRB2, GABRB3, GAD2, GADD45G, GALNT13, GARIN1A, GARRE1, GAS2L2, GAS7, GATAD2B, GBE1, GCG, GCH1, GCK, GCNT2, GDAP1, GDF11, GDI1, GFRA3, GGA2, GGT7, GIP, GIT1, GJC3, GKAP1, GLG1, GLS, GLS2, GLT8D1, GNA12, GNA15, GNAS, GNB1, GNB3, GNB5, GNL1, GNPDA2, GNS, GOLGA7, GOLGA7B, GOPC, GOSR1, GPALPP1, GPC2, GPD2, GPHRA, GPR161, GPR173, GPR3, GPRASP2, GPRASP3, GPX7, GRAMD1A, GRIK2, GRIPAP1, GRM4, GSAP, GSE1, GSG1, GSG1L, GTF2A2, GTF2IRD2, GTF3C1, GTF3C4, GTPBP10, GUCY1A1, GUCY1B1, GVQW3, GXYLT2, GYG1, H1-10, H3-3A, HAUS2, HCK, HCN4, HCRT, HDAC2, HDAC5, HDAC8, HDC, HDGFL2, HDGFL3, HDX, HECW2, HELZ, HEXA, HEY1, HIF1AN, HIPK3, HMBOX1, HMCES, HMGN2, HMGN3, HNRNPH1, HNRNPH2, HNRNPH3, HNRNPK, HNRNPLL, HOMER1, HOOK1, HOXA10, HOXA13, HOXA6, HOXA9, HOXB8, HOXB9, HPCA, HRAS, HS2ST1, HS3ST4, HS6ST3, HSD11B1L, HSD17B14, HSD17B7, HSPA13, HSPA4L, HSPA6, HSPB9, HSPH1, HTATSF1, HTRA1, HUNK, HUWE1, HYDIN, ICA1, IFI6, IFT172, IFT22, IFT27, IFT38, IFT52, IFT56, IFT74, IGFBP3, IGFN1, IGSF8, IKZF4, IKZF5, IL13RA1, IL17RB, ILDR1, ILF2, ILF3, ILKAP, ING4, INSL5, INSM1, INSR, INSRR, INTS4, INTS6, INTS8, IP6K2, IPO8, IPO9, IQCH, IRAG2, IRAK1BP1, IREB2, IRF2BP1, IRF2BPL, IRF6, IRGQ, IRX2, IRX3, ISL1, ITGB1, ITGBL1, ITPR2, IZUMO4, JHY, JMJD1C, JPT2, JRK, KANSL2, KANTR, KAT5, KAT6A, KATNAL1, KBTBD4, KCNB2, KCNC1, KCNC3, KCNC4, KCND3, KCNH3, KCNH5, KCNH7, KCNJ11, KCNJ2, KCNK12, KCNK3, KCNMB2, KCNQ2, KCTD12, KCTD16, KCTD17, KCTD21, KCTD7, KDM1A, KDM2B, KDM3A, KDM3B, KDM5A, KDM5B, KDM6B, KEAP1, KIAA0930, KIAA1549, KIF1A, KIF27, KIF3A, KIF3C, KIF9, KIFAP3, KIRREL2, KL, KLC1, KLF10, KLF16, KLHDC10, KLHDC8B, KLHDC9, KLHL12, KLHL23, KLHL24, KLHL29, KLHL42, KLHL5, KLK10, KLK11, KLK13, KMT2A, KMT5B, KPNA1, KPNA3, KPNA6, KRABD2, KRABD5, KRT2, KRTAP17-1, KRTAP3-3, KRTCAP2, KSR2, L3MBTL1, L3MBTL2, LAGE3, LANCL2, LATS1, LCMT1, LCN15, LCOR, LCORL, LEMD2, LEMD3, LEPROT, LFNG, LGALS8, LGI2, LHFPL4, LHX5, LILRB3, LIN54, LIN7B, LMBR1L, LMLN, LMO2, LMX1B, LNPEP, LOC102724594, LONP2, LONRF2, LPCAT1, LPIN1, LRCH3, LRP12, LRP2BP, LRP3, LRRC20, LRRC23, LRRC24, LRRC27, LRRC36, LRRC41, LRRC47, LRRC49, LRRC56, LRRC58, LRRC61, LRRC8B, LRRIQ1, LRRN1, LRRN3, LSM10, LSM14A, LTBP3, LUC7L, LUC7L2, LYG2, LZTS1, MACROH2A1, MAD1L1, MAD2L2, MAF1, MAGED2, MAGEE1, MAGEF1, MAML1, MAML3, MAN1A2, MANEAL, MAP1A, MAP1B, MAP1LC3A, MAP1S, MAP2K4, MAP2K7, MAP3K12, MAP3K14, MAP3K2, MAP3K3, MAP3K9, MAP4K5, MAP6, MAP7, MAPK11, MAPK1IP1L, MAPK8IP2, MAPRE1, MARCKSL1, MARF1, MARK1, MARK4, MAST1, MATCAP2, MATN4, MAU2, MAZ, MBLAC1, MBNL2, MCOLN3, MCRIP1, MDC1, MDK, MDM4, MDP1, MEAF6, MED1, MED12L, MED13, MED13L, MED19, MED21, MED22, MED23, MED31, MED4, MED6, MEGF11, MEGF9, MELTF, MEMO1, MESP1, METTL16, METTL27, METTL6, MEX3A, MEX3B, MEX3C, MEX3D, MFGE8, MFHAS1, MGA, MGRN1, MIB1, MIGA1, MINDY3, MKNK2, MKRN1, MKRN2, MLF1, MLLT11, MLXIP, MLXIPL, MMGT1, MMP11, MMP16, MNX1, MOAP1, MOB2, MOB3C, MORF4L1, MORN1, MORN3, MORN4, MOSPD2, MOXD1, MPP2, MPPED1, MRFAP1, MRFAP1L1, MRNIP, MRPL28, MSANTD3, MSANTD4, MSH6, MSI1, MSI2, MTCH1, MTCL3, MTERF2, MTF1, MTF2, MTHFD2L, MTMR6, MTMR7, MTMR9, MTSS1, MTUS2, MUL1, MXRA7, MYBPHL, MYEF2, MYL6B, MYLIP, MYO1B, MYO3A, MYSM1, MYT1, MZF1, N4BP2L2, NAA25, NAA30, NAA35, NAA38, NAB2, NAGK, NALCN, NALF1, NALF2, NAP1L1, NAP1L3, NAT16, NAV1, NAXD, NAXE, NBDY, NBEA, NCALD, NCAM1, NCK2, NCKAP5L, NDFIP1, NDRG3, NEBL, NECAP1, NEGR1, NEIL2, NEK9, NEO1, NETO2, NEUROG3, NF1, NFASC, NFIC, NGRN, NHS, NICOL1, NISCH, NKAPD1, NKX6-1, NLGN1, NLK, NLRP1, NMB, NME3, NOL4, NOMO1, NONO, NOS1AP, NOSIP, NOVA2, NPAS4, NPHP3, NPHS1, NPIPA1, NPM2, NPRL3, NPTX2, NR0B1, NR1D2, NR2C2, NR2F1, NR4A1, NRCAM, NRGN, NRIP3, NRSN2, NRXN1, NSD2, NSF, NSG1, NSRP1, NSUN4, NT5C3B, NTHL1, NUDT14, NUDT3, NUDT4, NUMBL, NUP133, NUP214, NUP58, NXPE3, OBI1, ODAD4, OGA, OGDHL, OPCML, OR51E1, ORAI2, ORC4, ORMDL1, OS9, OTUD4, OTUD7A, OTULINL, OXGR1, P2RX1, P2RY14, P3H1, P3H3, PABPC1L, PABPN1, PACC1, PACRG, PAF1, PAFAH1B2, PAGR1, PAH, PAIP1, PAK2, PAK3, PAK4, PAPOLA, PAPOLG, PAPPA, PAPPA2, PAQR6, PARD6A, PARP1, PARP6, PARVB, PATZ1, PAX4, PAX9, PBRM1, PBX2, PBXIP1, PCDHA12, PCDHB10, PCDHB16, PCDHB9, PCDHGA8, PCGF2, PCIF1, PCLO, PCM1, PCMTD2, PCNT, PCNX1, PCNX2, PCSK1N, PDCL, PDE4DIP, PDGFRL, PDRG1, PDS5A, PDS5B, PDX1, PDZD8, PDZRN3, PEG10, PELI3, PELP1, PEX5, PEX5L, PFDN2, PFDN5, PFKM, PFN2, PGAP1, PGBD1, PGBD5, PGBDF, PGF, PGM2L1, PHAF1, PHC1, PHF12, PHF21A, PHF23, PHIP, PHKA2, PHLDB2, PHPT1, PHTF1, PHYHIP, PI4KA, PI4KB, PIAS2, PIAS4, PIGC, PIK3C3, PIK3CA, PILRB, PIM2, PIN1, PIP4K2B, PISD, PKD1, PKD2, PKDCC, PKNOX1, PLA2G12A, PLAA, PLAG1, PLBD2, PLCB4, PLCD4, PLD3, PLD5, PLEKHB1, PLEKHG3, PLEKHO1, PLXNB1, PLXNC1, PMM1, PNMA8A, PNMT, PNPLA8, PODXL2, POLB, POLR2D, POLR2I, POLR3A, POLR3E, POLR3GL, POM121, POM121C, POMGNT1, POT1, PPFIA2, PPFIA3, PPIE, PPM1B, PPM1F, PPM1N, PPME1, PPP1CB, PPP1R26, PPP1R3F, PPP1R8, PPP2R1A, PPP2R3B, PPP2R5B, PPP2R5E, PPP3CB, PPP4R3B, PPP6C, PPT1, PPY, PQBP1, PRAC2, PRDM11, PREPL, PRKAG2, PRKAR1A, PRKCE, PRKRIP1, PRMT1, PRMT6, PRODH2, PROS1, PRPF38A, PRPF6, PRPSAP2, PRR12, PRR36, PRR7, PRRC2B, PRRT3, PRSS1, PRUNE2, PSD, PSEN2, PSIP1, PSMC5, PSMD11, PSMD12, PSMD2, PSPC1, PTCH1, PTDSS2, PTF1A, PTGFRN, PTGR3, PTGS1, PTMS, PTOV1, PTP4A3, PTPN13, PTPN18, PTPRM, PTPRN, PTPRN2, PTPRS, PTPRT, PUM1, PUM2, PURA, PURB, PUS3, PVR, PYGO2, PYURF, PYY, QRICH1, QSOX2, R3HCC1, R3HDM1, RAB12, RAB14, RAB2B, RAB33B, RAB3B, RAB3C, RAB3GAP2, RAB3IP, RABEP1, RABGAP1, RABGAP1L, RABL2A, RAD1, RAD17, RADX, RAI1, RAI2, RAMP2, RANBP17, RANBP2, RANBP3, RAP1B, RAP1GDS1, RARRES1, RASA1, RASGRP1, RASSF10, RASSF8, RBBP4, RBBP5, RBBP9, RBFOX2, RBM11, RBM14, RBM15B, RBM26, RBM38, RBM4, RBM42, RBM4B, RBM5, RBMX, RBMXL1, RBP4, RBPJL, RCAN3, RCBTB1, RCL1, RCOR3, REEP2, REM2, RETREG2, RFC1, RFX2, RFX7, RFXAP, RGL2, RGS12, RGS13, RGS4, RGS5, RHBDD2, RHEB, RHPN1, RIF1, RIIAD1, RIMKLA, RIMKLB, RIMS2, RING1, RIPOR1, RLN2, RNASE4, RNASEH2C, RNF139, RNF146, RNF183, RNF212, RNF220, RNF25, RNF38, RNFT2, RNPS1, RO60, ROBO2, ROBO3, ROCK1, ROGDI, RPA2, RPAIN, RPAP3, RPF1, RPGR, RPL7L1, RPP21, RPRD2, RPS19BP1, RPS6KA6, RPS6KB1, RPS6KL1, RPUSD2, RRAGA, RRAGB, RRM2B, RRN3, RSBN1, RSPH1, RSPH14, RSPH4A, RTBDN, RTL6, RTN2, RTN3, RTTN, RUBCN, RUFY3, RUNDC3A, RUNX1T1, RWDD4, RXFP4, RYBP, SAFB, SAFB2, SALL2, SAMD14, SAMD4A, SAMD4B, SARDH, SART1, SAXO5, SBNO1, SCAMP1, SCAMP5, SCARB2, SCFD1, SCG2, SCN8A, SCN9A, SCOC, SCRN1, SCRN3, SCT, SDE2, SDF2, SDK1, SEC14L4, SEC14L6, SELENOH, SELENOK, SELENOW, SEMA3D, SEMA4C, SEMA4F, SENP5, SENP6, SENP8, SEPHS1, SERINC3, SERP2, SERPINA6, SERPINF2, SERPINI1, SERTAD3, SESN3, SESTD1, SETBP1, SETD6, SETDB1, SETMAR, SEZ6L2, SF1, SF3A1, SF3B1, SF3B2, SF3B3, SFMBT1, SFPQ, SFT2D2, SFTPD, SFXN5, SGPP1, SGSM1, SGSM2, SH2D6, SH3PXD2B, SHC2, SHC3, SHROOM2, SIK3, SIN3A, SINHCAF, SIRT1, SKIC3, SLAIN1, SLC11A1, SLC18A1, SLC18A2, SLC18B1, SLC25A12, SLC25A29, SLC25A33, SLC25A35, SLC29A4, SLC2A11, SLC35D3, SLC35F3, SLC35G2, SLC36A4, SLC38A11, SLC39A13, SLC39A6, SLC41A3, SLC44A5, SLC45A1, SLC4A3, SLC66A2, SLC68A1, SLC6A17, SLC6A18, SLC6A7, SLC7A1, SLC7A14, SLC7A2, SLC8A2, SLC9C1, SLCO5A1, SLF2, SLIT1, SLU7, SLX4, SMAD2, SMAD4, SMAD5, SMAD9, SMARCA1, SMARCB1, SMARCC1, SMARCC2, SMARCD1, SMARCE1, SMIM10L1, SMIM29, SMIM7, SMKR1, SMN2, SMOC1, SMOC2, SMU1, SMYD3, SNAPC2, SNED1, SNPH, SNRNP27, SNRNP48, SNRPN, SNW1, SNX17, SNX19, SOAT1, SOBP, SOCS5, SORBS1, SOS2, SOX2, SOX4, SOX5, SP4, SPA17, SPACA6, SPAST, SPATA2L, SPATA31H1, SPATC1L, SPATS2, SPIN3, SPOCK1, SPOCK3, SPPL3, SPRED3, SPRYD3, SPX, SRF, SRP68, SRR, SRRM3, SRSF10, SRSF6, SS18L1, SSH2, SST, SSU72, ST13, ST18, ST3GAL3, ST6GAL1, ST6GALNAC5, ST8SIA5, STAMBPL1, STARD3NL, STARD9, STAT5B, STIM1, STK32C, STK33, STMN1, STRN3, STUB1, STUM, STX16, STX17, STX5, STXBP4, STXBP5, SUCO, SUMO2, SUMO4, SUPT7L, SUSD1, SUZ12, SV2A, SV2C, SVBP, SVOP, SYDE2, SYNPR, SYT11, SYT13, SYT17, TAAR1, TAC1, TAF11, TAF9B, TAMALIN, TAOK1, TARS3, TASOR, TASOR2, TASP1, TATDN3, TBC1D1, TBC1D15, TBC1D16, TBC1D17, TBC1D24, TBC1D8, TBCB, TBK1, TBL1XR1, TCAF1, TCAP, TCEA1, TCEAL1, TCEAL3, TCEAL5, TCEAL8, TCF20, TCTA, TDG, TECPR1, TECPR2, TEKT2, TENM3, TENT4A, TERF1, TERF2IP, TEX261, TFEB, TGFBR1, THAP1, THAP3, THBS3, THBS4, THEM4, THEMIS2, THOC1, THOC2, THRAP3, THSD7A, TIA1, TIAM1, TIMM17B, TIMM22, TINCR, TK2, TLE3, TLE5, TM2D1, TM2D3, TMCC1, TMED1, TMEM106B, TMEM121B, TMEM128, TMEM132D, TMEM145, TMEM150A, TMEM163, TMEM17, TMEM170B, TMEM175, TMEM178A, TMEM178B, TMEM184B, TMEM192, TMEM201, TMEM205, TMEM225B, TMEM232, TMEM242, TMEM245, TMEM255B, TMEM35A, TMEM39B, TMEM51, TMEM63C, TMEM67, TMEM9, TMOD2, TMSB15B, TMTC1, TMX4, TNFAIP2, TNKS, TNPO2, TNRC6A, TNRC6B, TOGARAM1, TOP2B, TOPORS, TOR1A, TOX3, TP53I3, TP53INP1, TPCN1, TPH1, TPP2, TPPP3, TRAF3, TRAF5, TRAM1L1, TRAPPC2, TRAPPC3, TRAPPC6A, TRIB3, TRIM27, TRIM37, TRIM4, TRIM45, TRIM56, TRMT6, TRPM5, TRRAP, TSHZ2, TSNAX, TSPAN18, TSPYL4, TSPYL5, TSSC4, TSTD1, TSTD3P, TTC21B, TTC28, TTC3, TTI1, TTLL10, TTLL6, TTN, TTR, TTYH2, TUBA1A, TUBB2B, TUBB3, TULP4, TUNAR, TUSC1, TXLNA, TXLNG, TYW2, TZMP1, UBA3, UBA6, UBALD1, UBAP2L, UBB, UBC, UBE2B, UBE2D1, UBE2D2, UBE2D4, UBE2E1, UBE2E3, UBE2M, UBE2Q2, UBE2QL1, UBE2W, UBE2Z, UBE3A, UBFD1, UBN2, UBOX5, UBQLN2, UBR1, UBTD1, UBTF, UBXN1, UBXN4, UBXN7, UCHL1, UCP2, ULK1, ULK2, UNC119B, UNC13A, UNC13B, USF2, USP11, USP13, USP16, USP22, USP27X, USP33, USP37, USP47, USP9X, USP9Y, USPL1, VAMP2, VANGL2, VAPB, VASH1, VAV2, VCF2, VCPKMT, VEZF1, VGF, VLDLR, VOPP1, VPS11, VPS13A, VPS35L, VPS52, VPS72, VWA1, VWA5A, WAC, WASHC2C, WASHC4, WBP11, WDFY3, WDR17, WDR19, WDR26, WDR31, WDR33, WDR35, WDR47, WDR59, WDR5B, WDR6, WDR7, WDR73, WDR82, WDR83, WDR83OS, WFS1, WHR1, WIZ, WNT2B, XIAP, XKR4, XKR7, XPNPEP3, XPR1, XRCC6, XRRA1, XTBD1, YAF2, YIPF3, YIPF4, YIPF6, YLPM1, YPEL1, YRDC, YTHDC1, YTHDF1, YTHDF2, YTHDF3, YWHAE, YWHAQ, YY1, YY1AP1, ZBED11, ZBED5, ZBED8L, ZBTB16, ZBTB20, ZBTB21, ZBTB26, ZBTB4, ZBTB45, ZBTB8A, ZC2HC1A, ZC3H12C, ZC3H14, ZC3H8, ZCCHC12, ZDBF2, ZDHHC1, ZDHHC17, ZDHHC2, ZDHHC24, ZDHHC4, ZEB1, ZFAND5, ZFAND6, ZFHX2, ZFHX3, ZFP1, ZFP30, ZFP37, ZFP91, ZFPL1, ZFR, ZFTRAF1, ZFY, ZFYVE16, ZKSCAN2, ZMAT1, ZMAT2, ZMAT3, ZMAT5, ZMYM2, ZMYM4, ZMYND11, ZNF10, ZNF134, ZNF136, ZNF148, ZNF180, ZNF182, ZNF184, ZNF195, ZNF197, ZNF207, ZNF232, ZNF24, ZNF25, ZNF253, ZNF263, ZNF264, ZNF280B, ZNF281, ZNF283, ZNF286A, ZNF287, ZNF3, ZNF316, ZNF322, ZNF333, ZNF334, ZNF337, ZNF33A, ZNF34, ZNF358, ZNF362, ZNF37A, ZNF395, ZNF414, ZNF428, ZNF432, ZNF436, ZNF441, ZNF442, ZNF444, ZNF445, ZNF446, ZNF451, ZNF462, ZNF48, ZNF483, ZNF510, ZNF512, ZNF516, ZNF527, ZNF544, ZNF548, ZNF549, ZNF562, ZNF567, ZNF580, ZNF583, ZNF589, ZNF594, ZNF599, ZNF608, ZNF615, ZNF618, ZNF620, ZNF622, ZNF627, ZNF638, ZNF641, ZNF652, ZNF653, ZNF655, ZNF665, ZNF677, ZNF680, ZNF689, ZNF691, ZNF697, ZNF71, ZNF711, ZNF713, ZNF721, ZNF738, ZNF766, ZNF776, ZNF785, ZNF799, ZNF827, ZNF84, ZNF875, ZNF891, ZNHIT2, ZNRD2, ZNRF1, ZRANB1, ZRSR2, ZSCAN18, ZSCAN2, ZSCAN26, ZSWIM3, ZSWIM7, ZXDC
Column: cd-22-0824_supplementary_table_s3_suppst3.xlsx-18-GeneName
Caption: This table contains marker genes identified in the pairwise comparison of clusters defined as columnar cells  Click here for additional data file

Genes (288): A1CF, AADAC, ABCD4, ABCG8, ABO, ACAA1, ACADVL, ACE, ACY3, ADIRF, AGPAT2, AKR1A1, ALDOB, ALKBH7, AMN, ANKRD40CL, ANO6, AP1M1, AP2A1, AP3S1, APOC2, ARHGAP45, ARLN, ARPC1B, ASS1, ATOX1, ATP1A1, ATP5F1D, ATP5MF, ATP7B, BCL2L15, BIRC2, BKGD, BST1, BTNL3, C11orf86, C17orf78, C1orf21, CALM1, CBR1, CDCA3, CERK, CES2, CHCHD5, CHP2, CIB2, CISD3, CLDN15, CLDN3, CLIC5, CLRN3, CNDP2, COQ4, CRIP1, CRYL1, CYBRD1, CYP2D6, CYP4F12, DAB1, DCAF11, DECR1, DEFB131A, DENND6B, DGAT1, DHDH, DHRS1, DHRS11, DHRS4L2, DMAC2, DNAJC22, DNASE1, DNPEP, DYNC2I2, EDN3, EIF4E3, EIF6, ENDOD1, ENPEP, ENTPD2, FABP1, FABP6, FAM177A1, FAM3C, FBP1, FBXL12, FBXL6, FBXW5, FCGRT, FMO4, FUOM, GALM, GDPD2, GLMP, GLYCTK, GNA11, GNG12, GOLT1A, GPT, GRAMD2B, GSTA1, GUCD1, H2BC9, HAAO, HADHA, HEBP1, HECTD3, HOXB7, HSD17B11, HSD17B2, HTATIP2, HYKK, ICAM3, ICMT, IDNK, IQSEC2, ITPK1, KAT2B, KBTBD11, KHK, KLC4, KLHL21, LAMA1, LAMP1, LDHA, LGALS3, LGALSL, LMTK1, LMTK3, LRRC28, LRRC75B, LY75, MALL, MALRD1, MAOA, MAP2K2, MBOAT7, MCFD2, METRNL, MISP, MLX, MMP24OS, MOCOS, MOGAT2, MPND, MPST, MROH6, MS4A10, MTLN, MVP, MYL5, MYLK, MYO1A, MYO1D, MYOM2, NAPRT, NAT2, NDUFA1, NDUFA2, NDUFB10, NDUFB3, NDUFS6, NHERF1, NPC1L1, NR1H4, NSMF, NUDT8, OAF, OAT, OSGIN1, OTOP3, OXT, PAFAH2, PAG1, PANK3, PAPSS2, PBLD, PC, PCK2, PCYT1A, PCYT2, PDLIM1, PDLIM2, PEBP1, PEPD, PEX16, PFKFB2, PGRMC1, PHLPP2, PI3, PLEKHG6, PLEKHS1, PMP22, PPP1R16A, PPP2CB, PRELID1, PRKCZ, PRR5, PTGR1, RARA, RBBP8NL, RBP2, REEP6, RETSAT, RNF7, ROMO1, RTCB, RTN4, RTN4R, RWDD3, S100A14, SAT2, SCP2, SDCBP2, SDF4, SEC23A, SELENOS, SEPHS2, SFRP5, SFXN3, SH3GL1, SI, SLC16A5, SLC23A1, SLC25A34, SLC25A37, SLC25A51, SLC26A3, SLC27A2, SLC27A4, SLC28A2, SLC2A2, SLC30A1, SLC31A2, SLC35G1, SLC37A4, SLC39A4, SLC39A5, SLC51A, SLC51B, SLC52A3, SLC5A9, SLC67A1, SLC6A20, SLC6A4, SLC7A7, SLC7A9, SLCO2B1, SMIM24, SMLR1, SNRK, SNX30, STAP2, STPG1, STRADB, SULT1A1, SULT1B1, TCN2, TDP2, TFG, THOP1, TKFC, TM6SF2, TMEM120A, TMEM139, TMEM25, TMEM256, TMEM82, TMT1B, TNNC2, TOM1, TPK1, TPT1, TRIB1, TTC36, TTC38, TTI2, UBA5, UGT1A10, UGT2A3, UNC93A, USH1C, VIL1, WASF2, XDH, XPNPEP2, YOD1, ZFP3, ZNF592
Column: cd-22-0824_supplementary_table_s3_suppst3.xlsx-19-GeneName
Caption: This table contains marker genes identified in the pairwise comparison of clusters defined as columnar cells  Click here for additional data file

Genes (494): ABCE1, ACTL6A, ADAMTS19, ADISSP, ADRA2A, ADSL, AGMAT, AHCY, AIRIM, AJUBA, AK6, ALDH1B1, ALG3, ALKBH2, ALKBH8, ANP32B, APEX1, API5, AQP1, ARHGAP11A, ARSL, ATIC, AURKA, AURKB, BANF1, BCL2L12, BDH1, BID, BIRC5, BOD1, BOP1, BRIX1, BTF3, BUB1, BYSL, C1QBP, C9orf40, CAD, CASP6, CBR3, CBX3, CCDC34, CCDC43, CCL25, CCNB1, CCNB2, CCT2, CCT3, CCT5, CCT6A, CCT8, CDC123, CDC20, CDC25C, CDCA4, CDCA7, CDK4, CDKN3, CDT1, CENPA, CENPH, CENPK, CENPP, CENPS, CENPS-CORT, CENPU, CHD1L, CHEK1, CKS1B, CKS2, CLNS1A, CLSPN, CMSS1, CNDP1, CNIH1, COMMD4, COPS3, COPS5, COQ2, CPSF3, CSNK2B, CTNNAL1, CTTNBP2, DAP3, DCTPP1, DCUN1D5, DDX21, DEK, DEPDC1B, DHODH, DKC1, DNAJC9, DPH2, DPH5, DSCC1, DTYMK, EBPL, EEF1A1, EEF1B2, EEF1G, EEF2, EFHC2, EIF2D, EIF2S3, EIF3D, EIF3E, EIF3F, EIF3G, EIF3H, EIF3I, EIF3L, EIF3M, EMG1, EPHB2, ERGIC3, ESD, EXOSC5, EXOSC8, F12, FAF1, FAM111B, FANCA, FANCG, FARSB, FAU, FBL, FCAMR, FKBP3, FN3KRP, GAL3ST4, GAPDH, GAR1, GDI2, GGCT, GINS2, GLRX3, GNL3, GRB14, GTF3A, GTPBP3, GTPBP6, H2AZ2, HASPIN, HAUS1, HAUS4, HAUS8, HIKESHI, HINT1, HMGA1, HMGB1, HMGB2, HMGN1, HMMR, HNRNPA1, HNRNPA1L3, HOXC10, HP, HPDL, HSD17B10, HSP90AB1, IFITM3, IMP4, IMPDH2, IPO4, ITGB3BP, JAGN1, KARS1, KATNA1, KHDRBS1, KIF11, KIF2C, KLRG2, LARS1, LBR, LEFTY1, LRR1, LRRCC1, LSM2, LSM5, LSM6, LTA4H, LTV1, LYAR, MAD2L1, MAP3K20, MCM3, MCM7, MEST, METAP1D, METTL1, METTL13, METTL8, MIMS1, MIS18A, MKI67, MLEC, MMD, MND1, MOK, MRPL11, MRPL18, MRPL43, MRPL58, MRPL9, MRRF, MTARC1, MTFR2, MTHFD1L, MYB, MYH15, MZT2A, NAA10, NABP2, NACA, NCAPD3, NCAPG, NDC80, NEIL3, NEK2, NEMP2, NHP2, NIFK, NME1, NME2, NOB1, NOC3L, NOL11, NOP53, NOS3, NOTCH1, NPM1, NPM3, NPPC, NSA2, NSMCE4A, NUCLEOLIN, NUDT13, NUDT15, NUF2, NUSAP1, NXF3, OGFOD1, OIP5, OLA1, OLFM4, ORC1, OTX1, PA2G4, PABPC1, PAFAH1B3, PAICS, PARPBP, PBK, PCLAF, PCNA, PDAP1, PDSS1, PES1, PGM2, PHB2, PHF19, PIGU, PIGW, PIMREG, PKMYT1, PLAU, PLPP2, PNPT1, POLR1D, PPA1, PPAT, PPIH, PPM1G, PPP1R1B, PRC1, PRIM1, PRKAR1B, PRTFDC1, PSMA1, PSMA4, PSMD14, PSMG1, PSMG4, PTGES3, PTTG1, PUS1, PUS7, QTRT1, QTRT2, RACK1, RAD51AP1, RAD54L, RAN, RANBP1, RBFA, RBIS, RBM17, RBM3, RCC1, RCN1, RDM1, RFC3, RFC4, RFT1, RIBC2, RIPK2, RNASEH2B, RNF130, RNF43, RPF2, RPIA, RPL10, RPL10A, RPL10L, RPL11, RPL12, RPL13, RPL13A, RPL14, RPL15, RPL17, RPL18, RPL18A, RPL19, RPL21, RPL22, RPL22L1, RPL23, RPL23A, RPL24, RPL26, RPL26L1, RPL27, RPL27A, RPL29, RPL3, RPL30, RPL31, RPL32, RPL35A, RPL36, RPL36A, RPL37, RPL37A, RPL39, RPL4, RPL41, RPL5, RPL6, RPL7A, RPL8, RPL9, RPLP0, RPLP1, RPLP2, RPP25, RPP30, RPP40, RPS10, RPS11, RPS12, RPS13, RPS14, RPS15A, RPS16, RPS17, RPS18, RPS19, RPS2, RPS20, RPS21, RPS23, RPS24, RPS25, RPS27, RPS27A, RPS28, RPS3, RPS3A, RPS4X, RPS5, RPS6, RPS7, RPS8, RPS9, RPSA, RRP15, RRP1B, RRP9, RRS1, RSL1D1, RTKN2, RTRAF, RUBCNL, RUVBL1, RUVBL2, SAAL1, SAPCD2, SEC11A, SEH1L, SERPINB1, SET, SF3B6, SGO2, SHMT1, SIGMAR1, SKA3, SLC25A6, SLC27A5, SLC35F2, SLC5A6, SNAPIN, SNRNP40, SNRPA1, SNRPB, SNRPD2, SNRPE, SNRPF, SNUPN, SPC25, SPOCD1, SPON1, SRM, SRPK1, SSB, SSRP1, TAF9, TATDN1, TCF3, TCP1, TDP1, TECR, TEDC2, TESMIN, TFB1M, THG1L, THOC6, THOC7, TIMCC, TIMM9, TKT, TMA16, TMEM106C, TMEM161A, TMSB15A, TMSB4Y, TOMM20, TOMM22, TOMM40, TOMM70, TOP1MT, TPRKB, TPX2, TRABD2A, TRIAP1, TRMT61A, TSR1, TTC27, TTK, TTYH1, TUBB, TUBB4B, TYMS, UBA52, UBE2T, UCHL3, USP1, UTP18, UTP20, UTP6, UXT, VPS51, VSNL1, WARS2, WDHD1, WDR18, WDR4, WDR43, WDR75, XRN2, YBX1, YBX2, YDJC, YEATS4, ZMYND19, ZNF273, ZNF367, ZNF511, ZNF581, ZNF695, ZNG1B, ZP3, ZPR1, ZRANB3
Column: cd-22-0824_supplementary_table_s3_suppst3.xlsx-20-GeneName
Caption: This table contains marker genes identified in the pairwise comparison of clusters defined as columnar cells  Click here for additional data file

Genes (83): AADAT, ADH1C, ALB, ALG1, ALYREF, BCL2L14, BIK, BNIP1, BRI3BP, C19orf53, CA9, CCDC47, CCNF, CDCA7L, CENPX, CIMIP2C, CLINT1, COA4, CTBP2, DAG1, DCAF1, DDAH1, DHX15, DHX37, DIPK1C, ECT2, EIF3B, EIF4E2, EXO1, EYA2, FAM149B1, FAM81A, FPGS, FRAT2, FUT8, H4C3, HIGD2A, HNRNPAB, HNRNPD, IMPACT, IMPDH1, IQGAP3, KCNE3, KHSRP, KIF4A, LLPH, LRRC59, LSM12, LYPD6, MED24, METTL26, MRPL14, MRPL24, MTHFD1L, MTHFS, MYDGF, MZT2B, NUP205, NUP50, ORM1, PFDN6, POLR2H, POP1, RDM1, RPA3, SGO1, SLC25A13, SLC29A2, SNRPC, STARD7, TC2N, TCAIM, TM9SF3, TMEM238, TMPO, TOMM5, TRIM28, TSPAN15, UBP1, UQCC2, UQCC3, WDR45B, ZNF593
Column: cd-22-0824_supplementary_table_s2_suppst2.xlsx-1-GeneName
Caption: This table contains marker genes identified in each cluster of cells  Click here for additional data file

Genes (100): ABCD3, ACBD3, ACO1, ADD3, AGR2, ALDH18A1, ALG12, ANKRD31, ANO1, AP1M2, AP2B1, ARL6IP1, ATP7A, ATP8B1, ATP9B, B3GNT7, BTBD2, CAMK2D, CARNS1, CASP3, CCDC124, CCNK, CDC42EP4, CENPV, CNOT11, COPZ1, CTBP1, CTTN, CUL4A, DLG3, DUS1L, EDEM3, EIF4G1, EVI5, FAM120A, FAR1, FOXD2, FOXQ1, GALNT10, GATA6, GCLC, GCN1, GCNT1, GEMIN7, GPD1L, GSR, HIRA, HNRNPUL2, HYLS1, ITPRID2, KAT14, KCNK10, KDELR2, LGALS9, MAGT1, MCU, ME1, MRPL52, MSX2, NRG4, OVOL2, PDIA4, PET117, PFKL, PTP4A2, RAB40B, RAPH1, RBM27, RPN1, SEC23IP, SEM1, SH3RF1, SLC16A1, SLC37A3, SLC9A2, SLTM, SMARCD2, SPATA12, SSBP3, STYXL1, TAF13, TAF4, TES, TMEM33, TMT1A, TNPO1, TP53I11, TRNP1, TSPO2, TXNRD1, UBE2K, UBTD2, UFM1, UGDH, USP7, UTP14C, VCF1, VKORC1L1, VPS35, ZDHHC20
Column: cd-22-0824_supplementary_table_s2_suppst2.xlsx-2-GeneName
Caption: This table contains marker genes identified in each cluster of cells  Click here for additional data file

Genes (326): ADAM19, ADPRM, AFF3, AIM2, ALG13, ANKRD13A, ANKRD44, AP1M1, AP3M2, ARHGAP24, ARHGAP25, ARL11, ARL14EP, ATG12, ATM, BACH2, BANK1, BCAS4, BCL11A, BCL2, BLK, BLM, BLNK, BTLA, C3orf38, CARD11, CBFA2T3, CCDC32, CCR7, CD180, CD19, CD22, CD37, CD48, CD52, CD53, CD70, CD72, CD79A, CD79B, CD83, CDC40, CDKN2D, CEP135, CEPT1, CHCHD7, CHD1, CHD7, CHMP7, CIAO3, CLK4, CMTM7, CNR2, COCH, COL19A1, COL4A4, COQ7, CR1, CR2, CWF19L1, CWF19L2, CXCR4, CXCR5, CYB561A3, CYSLTR1, DCK, DCLRE1C, DENND4A, DIABLO, DNAJC24, DOK7, DPF3, DRAM2, DUS2, DZANK1, EDRF1, EEF1A1, EEF1D, EIF2S3, ERAP2, EXOG, FAM13B, FAM76B, FCER2, FCHSD2, FCMR, FCRL1, FCRL2, FCRL3, FCRLA, FNBP4, GGA2, GPBP1, GPM6B, GPR18, GPSM3, GRAP, HAUS8, HDIP1, HELQ, HLA-DOB, HVCN1, IL16, IL2RA, ING3, INPP5D, IRAG2, IRF8, ITFG2, KDM4B, KLHL6, KMT2E, KPNA5, KRR1, LILRA4, LIMD2, LPAR5, LSM10, LTA, LTB, LY9, LYRM7, MAN2B1, MAP3K1, MAP4K2, MARCHF1, MBD4, MCM5, MDM4, MED30, METTL18, METTL8, MGAT5, MICAL3, MIDEAS, MIS18BP1, MORC3, MS4A1, MSL3, MTERF1, MTF2, MYCBP2, N4BP2L1, NAP1L1, NCBP2, NCR3, NEK8, NEMF, NFATC1, NFKB2, NFKBID, NGLY1, NIBAN3, NIPSNAP3B, NOP53, NUP107, NUP210, ODC1, ORAI2, OSBPL10, P2RX5, P2RY10, P2RY8, PARP1, PARP15, PAX5, PCED1B, PDE4B, PHF1, PHF3, PHF6, PIP4P1, PLEKHF2, PLEKHG7, PMAIP1, PNISR, PNOC, POU2F2, PPM1K, PPP3CC, PRCD, PRDM2, PRKCB, PTDSS1, PTPN1, QRSL1, RABEP1, RALGPS2, RAP2C, RASGRF1, RASGRP2, RBM23, RBM34, RBM38, RCSD1, REL, RGS19, RHOBTB2, RIC3, RIPOR2, RNASEH2B, RNF41, RNGTT, RNMT, RNPS1, RPA2, RPL10, RPL11, RPL13, RPL13A, RPL19, RPL21, RPL23A, RPL27A, RPL28, RPL30, RPL31, RPL32, RPL38, RPL39, RPL39L, RPL9, RPLP2, RPS13, RPS14, RPS15A, RPS16, RPS20, RPS23, RPS25, RPS27, RPS27A, RPS29, RPS8, RSRC2, RUBCN, RUBCNL, S100PBP, SASH3, SCAF11, SCIMP, SELL, SEMA7A, SESN3, SF1, SHISA8, SHISAL2A, SIDT1, SIPA1, SLC2A6, SMAP2, SMARCB1, SMCHD1, SNX2, SNX22, SNX29, SP100, SP110, SP140, SP140L, SPIB, SPMIP4, STAMBPL1, STRADA, STRBP, STX7, TAF1A, TAF1D, TAF3, TCEA1, TCL1A, TCOF1, TEX9, TLE3, TLK1, TLR10, TLR6, TMEM131L, TMEM156, TMEM243, TNFAIP8, TNFRSF13B, TNFRSF13C, TNRC6B, TOE1, TRAF5, TRAPPC2, TRIM22, TRIM38, TTC9C, TTF1, TTN, TUT4, TXLNB, UBE2I, UBE2N, UBIAD1, UHMK1, UIMC1, UPF3B, UTP3, UVRAG, VCPKMT, VPREB3, WASHC4, WDFY4, WHAMM, YPEL5, ZC3H12D, ZCCHC10, ZCCHC7, ZFP14, ZNF107, ZNF143, ZNF274, ZNF441, ZNF484, ZNF581, ZNF644, ZNF675, ZNF75A, ZNF791, ZNF830, ZNF860, ZNF891, ZNG1E
Column: cd-22-0824_supplementary_table_s2_suppst2.xlsx-3-GeneName
Caption: This table contains marker genes identified in each cluster of cells  Click here for additional data file

Paper: PMC10236154 (part 4 of 7)
